Paper: PMC10020087 (part 3 of 3)
Source: Rummagene, which extracts columns of genes from supplementary tables. Genes are given as human symbols even where the study used another organism, and not in the table's order.

Column: 41388_2023_2602_MOESM4_ESM.xlsx-MDAsh-AS_ID
Caption: combined to obtain the most significant AS events (Supplementary Fig. 3A, B; Supplementary Table **4**)  Supplementary Table 4
Genes (1743): PUM2, HMGA2, TIMM13, PABPC1, HSCB, R3HCC1L, SRSF10, AGTPBP1, TMEM230, ATP5F1B, KMT5B, TTLL7, ARFIP1, CDC42BPA, PRR13, SLC75A1, RABAC1, MTFP1, PRMT5, ACADVL, SET, ZSCAN5A, PGM3, MRPL55, ARPP19, SDC2, CCDC32, EPS8L2, CDC7, USP39, TMEM126B, PRPSAP1, HDHD5, PRR7, UBA1, SNRPD2, NME6, SMC1A, KIF2A, EXOC5, NDE1, NDUFS7, TPST1, RPL10A, CPA4, PHACTR2, TMEM14B, TOMM7, KRT7, PTPN1, PDLIM4, MLST8, RPS3, ANAPC5, ORMDL2, EIF5, IDH3A, ZNF140, TBC1D10A, MFN1, IKBKG, TRAPPC4, PPP3CB, TOP2B, CETN3, ETV4, LMO7, DEF8, CCNQ, ZNF76, PITPNA, CDCA7L, IFI27, RACK1, POT1, FAM3A, NR2F2, ZNF84, NAP1L1, PYM1, ST7, LAMA5, FBXL5, RFXANK, TM4SF19, STAU1, SLC38A9, AKIP1, PFDN5, OXLD1, POLR2H, RSL1D1, NAMPT, SMAD4, MACROD1, DXO, PRRC1, ACYP1, FBLIM1, CTNNB1, SMARCD1, NCEH1, TAF1C, LRRC20, EXOC1, VPS41, VPS51, SLC10A3, ARHGAP5, SLC37A2, FRMD3, ANXA3, CTSA, ZFP1, HPS1, PDXK, COL13A1, APEX1, MFSD12, SHMT1, PLCG1, SMIM19, FAIM, SLC50A1, METTL23, MED8, ANAPC10, MBNL1, EIF1AD, CKAP5, CACYBP, COMT, PSMA1, PRPSAP2, TIMM9, CLDN12, PRPS2, SUN1, GTF3C1, RPL23A, NUDT21, OCEL1, BTBD3, CCDC50, MYL6, MSANTD3, PODXL, ZFAND1, EXOC3, FDPS, LARP1, THYN1, STEAP3, CTNNBIP1, CCM2, TMEM267, WDR13, CENPV, LAMTOR4, STRN3, XIAP, VCF2, LYPLAL1, DDX24, SLC35A2, SNX21, MORF4L2, SRRT, FASTKD3, PRDM8, RLIG1, NHSL3, PRPF40A, CHCHD4, BUB1B, MAZ, MYL5, GOSR2, MBD6, VAPA, RTKN, MACF1, SNAP29, ATP11C, TAX1BP1, DGCR8, ZNF345, ARL6IP6, RNF167, CIBAR1, FKTN, TDRKH, PCBP2, ARPC4, WDR73, ABLIM1, RBBP8, EFCAB11, BRPF3, ECHDC1, NFE2L1, MDK, TMEM106B, KCTD1, COA8, RPLP1, PPM1A, CDIP1, TNS4, MRPL17, MLH3, TBL2, NAV3, LAMA4, DNAJB6, TRMU, DUSP6, NOP16, BRD7, SP1, DDX6, DCAF8, OSBPL9, PSME3IP1, ABHD12B, DEDD, RPL22L1, MRRF, YDJC, SETD2, KLHL24, DPM1, COX15, RFFL, ASB1, KLHL5, SAAL1, MPDU1, TMBIM6, RMP64, TOMM6, PIP5KL1, SMC2, FKBP8, ATG5, SYMPK, PROSER1, DBN1, KAT5, RPLP0, GPAT3, BRPF1, ATG13, PRSS16, ZNF7, ULK4, B3GALNT1, TRMT6, LGALS8, ACOT9, STX2, HIBCH, ELP3, AK4, DIABLO, ITGB1BP1, GLIPR1, ACIN1, CNOT8, ALKBH6, STK25, SAP30BP, PLCD1, FIS1, REX1BD, CMC2, ZNF655, INO80B, SP100, SPATS2L, PQBP1, ZMYND8, RAB11FIP5, ACOT7, ETV1, APOC1, CHEK1, IRF1, SPATA20, BSG, ABI1, UBA52, ZSWIM7, PRR5L, ARIH2, LCMT1, RALBP1, PRKAR2A, EIF2B2, AP3S1, PPP1R12C, EBPL, PDHB, TMEM53, AP2B1, PDE5A, RO60, NDUFC1, PHTF2, IL32, TPT1, SNRPD1, TRERF1, FOXN3, PPIP5K2, RASSF7, PAM, ORMDL1, OGFOD2, UHMK1, MROH1, ZNF267, KPNA4, NOP56, PLLP, TASOR, POLR2E, CLINT1, KBTBD4, TMEM70, ATP6V0D1, DLG5, GALE, LRRC14, RHOT2, RNH1, FLYWCH2, PTPA, REXO2, GSTO1, CCDC107, MGST1, ZC3H8, ZNF638, FIP1L1, ENDOV, CCNH, VMP1, AGFG1, POMT2, ANKRD13A, TANC1, MTHFD1L, ITGB2, SUB1, KRT80, POLR2G, SLC7A5, FHIP2B, GNB1, PAPSS2, MRPL9, NUP107, RNF10, NUF2, CDPF1, ICMT, GBP3, TCOF1, GEMIN2, CDC16, PLAT, NUDT22, FMC1, TMEM170A, AKT1S1, NRDC, STX18, RPL28, SELENOW, DNPEP, INO80E, PCID2, RPH3AL, MTIF3, PSMG4, AHCTF1, TMEM33, ARHGAP29, DNASE1L1, LYRM2, NRIP1, HES6, S100A4, SAFB, MARCHF6, HNRNPL, FRMD6, POLR2F, FMNL2, TMC6, TMEM208, AGO2, ECT2, FAAP20, SSR1, KANK2, TPM1, HSF4, CXXC5, AP1G2, PSRC1, USP24, STARD3, CTBP2, IRAK1, GPHRA, H4C14, ALDH3A2, MAGED2, CUL2, OARD1, LOC102724594, COX11, DMTF1, LRRC8A, KPNB1, HNRNPLL, FKBP2, SLC35E2B, CTH, CCDC88A, TYW3, LRRC17, FUZ, INTS8, CKLF, POLL, COX20, ARL6IP4, CSNK1E, TMEM248, TBCB, TEDC1, BABAM1, UBXN8, GAK, CPNE1, RPS21, USP34, BZW1, NUDCD1, ASCC2, TRAF3, ZBED11, SKP2, CTNNA1, ZNF544, CEP57L1, PPM1F, UGGT1, TANC2, RPS14, ZBED5, PKM, NTAN1, ATP1B3, HYAL3, NMU, NDUFA5, NUP50, RPL26L1, BUD31, ZNF92, PLEKHS1, EIF3H, TREX1, CREM, NUDT1, MED6, POLR3H, NRGN, E2F6, ZDHHC4, EXOSC3, NFYA, SREBF1, PLSCR1, CALCOCO2, MRPL19, STT3A, RCOR3, METTL26, MTA1, HAGH, INPP1, XPO6, RNF220, NOL3, GCFC2, MCM3, SMIM12, SETD5, EVI2A, U2AF2, SDAD1, NELFA, DMAC2, DPP7, HNRNPH1, UCP2, RABGEF1, PMP22, AKR1A1, ZNF664, TMEM63B, ECE1, TIPIN, ZHX3, COPS3, ZSCAN25, CREB1, UNC13D, AMOTL1, JOSD2, LDHA, STMN1, GNAS, CDK5RAP3, ATP6V0E1, SMG9, COA7, RAB31, PEX2, ARHGAP21, C12orf76, RBBP4, ARL16, TSPAN5, RBM7, IFT172, WDR25, TICAM2, ORAI3, COX7A2, SCAP, EIF2A, SLC5A6, HDAC7, LAYN, ZNF410, NME1, ADCY3, HP1BP3, DPH2, GPRC5A, BFSP1, SLC39A4, ADGRG6, SOCS4, UFSP2, HNRNPD, BROX, MCM8, CABIN1, STK16, RPL6, AP5S1, ELOVL1, PPIA, TOX4, API5, SLC43A3, TBC1D14, CRADD, SAT2, NAA40, ANKRD10, ENTPD4, CEPT1, ASAP2, ASNSD1, NDUFA10, NR1H3, POLE4, CFAP68, ORAI2, CUTC, ERRFI1, SNX14, BCL2L13, APEH, CNPY2, PSPH, CRBN, TRMT1, SMAD3, USP28, RERE, SRRM1, ATP5MC3, STX8, GLB1L, EIF2AK2, C6orf89, ZZZ3, ILF3, SLC25A37, DDR1, TEX264, CARD8, DNAJC10, DDX41, GPATCH2L, POLG, RNMT, LIMS1, ZFX, METTL1, MEST, PPP1R2, ZFYVE16, POLDIP3, TATDN3, CAPZA2, RPS15A, PPIL3, EEF2KMT, NEDD4L, CMBL, NDUFB10, PARL, WDR53, ATOSB, SPATS2, EBAG9, PPA2, NSRP1, SHMT2, G3BP2, SKA2, MRPS18C, SP3, PDCD6, TM9SF3, GFM2, AK1, DNM2, PPP1R13L, ALG1, UQCC6, STAMBP, SCYL1, RSRC1, BCHE, C11orf24, SMURF2, HMMR, ZSCAN26, ERMARD, UQCR11, TRAPPC2L, DARS1, CARS2, CMKLR1, INTS11, KPNA1, GGT1, MCTP1, FLAD1, THAP12, GALNT3, MNAT1, DHX8, TBCCD1, NOL8, IFI44, CLK3, ERBIN, PRCD, CCND3, ABTB1, RACGAP1, AMDHD2, ATP5PF, RUNX1, DCTD, NTPCR, IAH1, GPR137, GPR108, YWHAE, LETMD1, HPGD, PCNX4, B9D1, TPM3, MRC2, CUL3, PDGFC, SLC52A2, VIM, SRRM2, ENTPD6, IL18, PAWR, USP3, ARID5A, FPGT, UBE2J2, VEZF1, DRC8, ZWINT, MIB2, DEPDC1, WSB1, BECN1, TRMT10C, POLR2B, EVI5, TRAPPC6A, HNRNPH3, RETREG2, HMOX2, DCTN5, RXYLT1, PIMREG, INTS2, C1orf52, LRP1, RPAIN, ARHGEF1, MXD3, FAM120AOS, ARMCX2, EIF2B4, ZNF589, RABL2B, CASK, PSMB8, PPP1R7, IL15RA, TRA2B, RAP1GDS1, KLHL2, PLSCR3, FAM50A, HCFC1R1, FSAF1, ABCF2, WIPI2, SLC17A9, INO80C, SEPTIN10, RAB11A, PSEN1, BAZ2A, PPHLN1, AK3, URGCP, CYRIB, HIPK1, DDX5, RHOQ, FAM222B, IST1, COL8A1, LYN, C15orf40, ATF7, MIF4GD, NIPA2, PTBP1, SFXN2, SEPHS1, SRA1, SVIP, OPTN, UBE2K, SNX6, CCDC7, RWDD3, GPATCH4, ASXL1, CD59, PLD1, UBE2D1, PCBP4, CHST15, UTP15, GATAD2A, MRPL42, ELP2, SETD1A, PAIP1, MDH1, PFDN1, SEMA3C, WDR45, LY6K, FKRP, SFR1, COX5B, PCYT1A, RAD51B, CELF1, ZNF506, MATR3, PEA15, ARFRP1, TUBB3, ATF1, ZNF644, LIFR, SUGP2, CDK10, XPNPEP1, OCRL, ORC4, SFPQ, MYEOV, RBM4, MRPL43, HAUS4, LY6E, TVP23B, LPCAT4, PLEKHM2, ZBTB14, DHRSX, CYREN, UQCC5, CD81, MCFD2, ZMYM3, ZNF91, EFTUD2, PPM1B, ST6GALNAC6, SIRT6, RBM12, FAM149A, RNF24, ZBTB35, NAT9, CD40, CLNS1A, PAXX, BRD8, TGFB1I1, TIFA, PGAP2, OTUD3, ZMYND11, RARA, TGFB2, GABRP, STK32C, FBXW4, CAPG, MRPS33, ZNF264, CCDC69, TAOK3, PTGR1, TRMT2B, VDAC2, TVP23C, UBE2D3, RPL8, TMEM222, SRSF3, NPC1, RPRD1A, FAM107B, CHMP2A, HMGB1, TMEM138, ELOC, UBE2E3, RCAN1, C19orf33, HNRNPUL1, PARP3, SSBP1, RPL36, TMTC4, TSPAN4, DTWD1, UCHL5, CDCA3, NCAPG2, TBL1XR1, RNF14, MPRIP, DAPK1, RFX5, SRP19, RPL32, PRC1, SMIM30, DHFR2, ARL1, YY1, MYOF, IP6K2, NFIX, CCDC90B, ESAM, ALAS1, ZNF776, CHD3, TIA1, TMEM11, SWAP70, CD9, ZNF511, NDUFB2, ACP1, P4HA1, TMC3, NFATC2, TRIM8, LSM14A, IFT22, MAP3K8, PSMA4, ALG13, MTMR2, POLA2, RHOBTB2, FAM156B, PTMA, BAIAP2, ERGIC2, TAF6, NSUN3, NECTIN3, ADH5, QDPR, GOLGA4, C17orf75, NABP1, TMEM263, PREPL, PGGT1B, ACTR6, TMEM39B, KAT2A, ETFA, RBM39, CD63, RAPH1, PICALM, KRT8, RNF2, CDV3, TPGS2, PLEKHA7, PARP8, MOCS1, ACAD8, ADGRG1, ARHGDIB, RAD51AP1, SLMAP, CENPN, WNK1, CCNL2, SOCS6, CDHR3, TIMMDC1, VGLL4, FNDC3B, SRP14, GOLM2, BLOC1S5, DLGAP5, MSMP, ZCCHC10, LZIC, ANKRD12, UBE2F, NT5C3A, RNF8, MOV10, RPS16, FANCI, GLI4, BOD1, CASP1, NUP93, GPX8, RBM34, MRPL48, DIAPH1, TMEM45B, RPS15, TBCA, POLD4, DUSP3, CTNND1, ST3GAL1, RAB5B, SMAP1, FADS2, SNX1, NNT, NUDCD2, TRPT1, ZNF253, S100A2, YIPF4, RBM8A, CTDSP1, FASTK, ANAPC15, TAGLN, CCSER2, SLC8B1, ISG15, ZHX1, SDHAF2, TMEM237, GRK6, NFYC, WAC, MGAT1, AGPAT3, SERPINB6, EIF4E, RNPS1, LRRC75A, MPP4, SYNGR1, RNF135, SNF8, ARRB2, BAX, POFUT4, ANKRD9, DBNDD2, COA1, NTMT1, RAB30, AURKA, ZDHHC2, SNRPE, NCOR1, KLHL7, TTC33, JPT1, ANXA2, TMEM184A, SLC25A46, MBD3, ENY2, RAB6A, RPL29, UBE2O, NUP155, C12orf43, ZNF706, NLRX1, MAPKAP1, EEF1A1, GTF3C2, COPA, SEC11A, TNIP1, RCCD1, SLC39A13, C19orf25, OTUD5, TMEM45A, RPL17, TTC32, CASP9, TFAP2A, SMARCAD1, RARG, RABEP1, MAD1L1, CNOT10, DPH3, MRM2, TMEM39A, CLK1, YES1, DPYSL2, ARHGAP11A, DBI, PXMP4, MED25, KNTC1, RPS6, COX6C, RPL27A, PLD3, PPP2R2A, CDH11, DHRS12, IFT38, IPO9, PLA2G12A, HACL2, VCF1, CGRRF1, KIFAP3, UBAP2L, BCL9L, UBTF, PLEC, ASNS, YARS1, PNPO, TRNAU1AP, APPBP2, GP6, CLIP4, LPAR1, SNX5, ENAH, RPSA, WSB2, SCARB1, PUS1, IMMT, MAGOH, C3, SCFD1, LSM5, PLXNB2, ZNF384, CLDND1, PHF10, ATG7, BDH1, PALS2, BBS9, NIT2, NAA10, MIA2, TFF2, PABPC4, AP3S2, AXL, WFDC3, CAPN1, INSIG2, TENM2, FBXO7, DHDDS, PANK2, DAG1, UFD1, TDRD3, USB1, TMEM175, ANAPC7, MYCBPAP, SLC20A1, GLT8D1, ILRUN, C4BPB, SOCS2, PPP1R35, RNF145, DKK1, CBX5, TMEM116, UBE2G1, C5orf22, GALK2, TLE3, SC5D, CLUH, ABHD14A, CD46, CFLAR, CSNK1G3, GPBP1, NDUFB8, MAP2K7, MBD1, SLC35G2, PAK1, DOCK9, DIS3, WDR33, REEP5, SLC35A5, ABCB9, COQ8B, CHTF8, LOC102724023, CCDC102B, DHX9, UBB, PSME3, TUBB6, GPX4, NCBP2, RBMX, DOK3, CEP78, PIGG, KIF15, LENG8, LSM7, TMEM192, PRKRIP1, PPP6R3, CORO1C, ANO6, KANK1, CDC25B, MOB3A, RBM23, SEPSECS, MED31, ZNF317, MED15, SLAMF7, ZNG1E, BRD4, IGFLR1, FN1, ERBB2, PARK7, ZNF841, WRN, METTL8, FYN, TACC2, EMC1, ERGIC1, HEXIM2, DYNC1I2, BOD1L1, ATP2A2, RNF41, BLOC1S1, FBXL12, IFI16, AMIGO2, SAE1, NUTF2, SLC3A2, KHDRBS3, FKBP14, MIS12, EMC4, NUMB, PHYHD1, PYCR1, SPHK2, RAD17, QRICH1, MEMO1, TMEM9B, ROGDI, JMJD8, RBMS2, NSFL1C, PHB1, ZNF226, RPL13, RNF146, PSMF1, POPDC3, RABGGTB, SAP30L, TPCN1, EPOR, MYO1B, RHEB, NTAQ1, STK24, LEMD2, NT5C2, SETD4, BANP, CTDSPL2, FAM204A, NMT1, SMAD5, RGS3, TAPBPL, GNS, PUM1, NUP62, EDEM3, TCP1, MRPS28, SZRD1, EMC10, DHPS, PGRMC2, RAB5IF, MORF4L1, DOCK10, G3BP1, NUP205, TMEM120A, DERL2, SUMO2, CSTF2, STAP2, GORASP2, ZNF133, TNPO1, TATDN1, ICA1, SLC25A3, ATP13A1, ARHGDIA, UPF3A, GTPBP2, RPL7, ANTXR2, GEM, QTMAN, DGKQ, ATXN2L, TFRC, INTS7, PRMT2, ATF4, EDIL3, XAGE1B, CCNB1IP1, ZNF584, TRIQK, LIMCH1, C8orf58, GIT1, CDK4, FTH1, GOLM1, DHRS7, ALDH3B1, TSPAN17, TCF7L2, EIF4G1, RPL7A, EIF2AK1, NR2C1, RDH13, TMUB2, ZNF611, MBOAT2, NCS1, PACRGL, EIF3E, C19orf53, RPS19, ANAPC11, MCMBP, NUMA1, PTCD2, FAM111B, MTDH, VGF, TRIM47, PHF23, DPP3, TRAPPC13, MRPL24, ECHDC3, KRI1, CNDP2, OCIAD2, SAMD1, RIMKLB, FUT8, PSMC2, MRPS6, GLG1, PIEZO1, MRPL28, COMMD5, HSPH1, TMEM167A, EXT2, BPNT1, ZNF692, MAP3K12, PKIG, CLIP1, ERP29, CARHSP1, AUP1, NCLN, GPR146, WNT5B, DUT, SNX2, TINAGL1, KIRREL1, NFIC, ALKBH3, RTCA, NR1H2, ITPRID2, GUF1, ESRRA, ZCCHC9, GCA, SRR, ITPA, KXD1, EPC1, CYP51A1, MRNIP, ZFTRAF1, CD44, LYPLA1, FEZ2, RMDN1, ALG8, RPL23, BCL2L1, SIRT3, RPP40, TTC19, GTF2H2C, PLRG1, OMA1, POLR3E, SEL1L3, GCLM, ZMYM6, ING4, SS18, VPS29, NAA38, MARCHF7, H3-3B, NOP58, HES4, CAP1, ECM1, MFF, CENPK, ALKBH1, SLC39A10, MATCAP2, WDR41, ADNP, ATP2C1, RNF6, SBF1, EHBP1, CSTF1, SPINT2, RRAS2, DMKN, SMIM14, HNRNPC, PPP3CA, TRIP12, DCAF15, SLC16A3, TKT, PAF1, NCAPG, SRGAP2C, RNF182, LGALS1, SLC9A6, EDRF1, SF1, REPIN1, OS9, SLC25A39, SEC22C, TFIP11, SLC25A22, NABP2, DTL, ESYT2, STX1A, ARRDC2, NOP53, HM13, RPS3A, DPH5, LYSMD4, RAB37, STX16, EFR3A, CPNE5, CCT6A, CRACR2A, COA5, S100A6, GSTK1, POLD2, NOL11, NEXN, IVD, CISD2, ARHGEF3, PRXL2A, MRPL51, DHX34, UBAP1, NECAB3, ALDOA, HBS1L, WTAP, IKBIP, DGAT2, USP8, ODF2L, PCNP, GXYLT1, CFAP20, SLC26A6, APP, TM7SF2, SPG21, SLC37A4, COMMD4, CENPU, MR1, ATPSCKMT, PTK2, ALDH1L1, CCHCR1, ARF1, DYSF, CFL1, CAGE1, ZNF195, NUSAP1, USHBP1, CADM2, TRIT1, PCGF3, TTYH3, DDX19B, HDHD2, YIPF5, UBE2H, VEZT, BIRC2, EXO1, CHUK, EIF4A2, SPSB1, NEK6, KMT5C, LRRC27, SRP9, INPP4A, CKS1B, TSGA10, SLC36A4, AGFG2, GUK1, MRE11, SYTL2, TADA2B, UQCRB, AKR1E2, UIMC1, EIF3K, GSPT1, QTRT2, RPL34, CLPP, RGS20, CNBP, S100A16, ARIH1, UBE2I, SPTAN1, GMPPA, ATG4C, PDIA3, ERVK3-1, ZFAND2B, RAD18, RPL4, DPH6, SLC35H1, TSN, IMMP2L, GIPC1, ZNF274, TPRKB, ZBTB7B, CENPX, CLOCK, RPP38, SEPTIN8, JPT2, TECR, FNBP1, IRF3, RAPGEF1, TCF3, SLC26A11, USP4, CYB561, MKNK1, PLEKHG2, DDA1, TGIF2, HCCS, TPD52, PTPRF, GAB3, CLU, UBE3A, LIMA1, STIP1, CDS2, TAF1D, PTER, YJU2B, COMMD3, TMEM218, SLC61A1, OGFOD1, GPBP1L1, RPLP2, S100A3, ADAT1, CNIH1, UBE2V2, USP6NL, TMEM59, MGLL, CUL4A, SLC4A2, UBR5, SMIM7, SUOX, DLST, ENSA, AK6, NVL, IVNS1ABP, ATP2B4, SCRN3, EBP, PTS, DPH7, EEF1B2, CDYL, DBNL, KATNBL1, MICOS10, CFL2, SLC35B1, TXNL4A, LAMTOR2, YWHAZ, TRIM65, P4HA2, GIT2, USE1, SON, STAU2, NARF, RPL31, AKR1B1, CHAMP1, SUV39H2, NME3, LRRC42, PNPLA8, PFKM, RUSC1, PLEKHA1, ZFAND6, CCAR2, TANGO2, VAC14, LMBR1, SLIT2, ODC1, RPL10, SEPTIN9, DNAJC5, PDLIM2, STK36, SLC30A6, R3HDM2, CMSS1, RABL3, MRPL2, ME3, SLC39A9, ST3GAL4, ATP13A2, BBIP1, SDCCAG8, CAST, GORASP1, HMGN1, SLC7A6, PRMT7, ZNF530, MOK, TAGLN2, PPFIBP2, KCTD10, FMR1, RANBP3, EHF, RHOT1, CHST11, GRSF1, SEC31A, METTL3, HDLBP, PUF60, TFG, MOB2, MTHFD2, ZCRB1, PHF14, CD163L1, RNASEH2B, JADE2, POLR1A, CAMKK2, SRSF6, MND1, RTRAF, SAR1B, RPL36A, GALNT10, ASH2L, RESF1, BACE2, SSR3, RPF2, TYK2
